Paper: PMC13688978
Gene lists read by software from the paper's tables and supplementary files (Rummagene). Names were converted to human gene symbols, whatever the organism studied; row order is not kept.

Column: v1.xml-Table_1-P450_Enzyme
Genes (7): CYP1A2 CYP2B6 CYP2C19 CYP2C8 CYP2C9 CYP2D6 CYP3A4
